Paper: PMC10787738
Source: Rummagene, which extracts columns of genes from supplementary tables. Genes are given as human symbols even where the study used another organism, and not in the table's order.

Column: 41540_2024_329_MOESM1_ESM.pdf-1-Genes
Genes (6): SLC6A4, CASP3, PTGS2, KCNH2, NR3C2, BCL2
